Gene lists read by software from the paper's tables and supplementary files (Rummagene). Names were converted to human gene symbols, whatever the organism studied; row order is not kept.

Genes (1006): HPS1, ECM1, SOAT1, TBXAS1, SCN1B, HERPUD1, NUCB1, WASF1, ASB8, FCER1G, UIMC1, SRRM2, LSM6, PWP1, GLA, SRSF2, SHOC2, PLXDC2, EIF3K, DAB2, CCDC12, BIN1, TAF1D, MKNK1, HMOX2, LDLRAP1, RPL35A, TFPI, PDCD11, BEST3, CARD16, FERMT3, PCMT1, ICAM2, CDK5RAP2, CENPC, CENATAC, ACTN1, TTC17, SYNE1, NUP210, APRT, PKM, HNRNPM, CTSW, UBAC2, SEPTIN11, NGDN, SMOX, NQO2, PLA2G12A, CPNE5, CORO1C, FRMD3, LRP1, NDUFAF3, EEF1B2, ANXA7, RACK1, ANTXR2, HTATIP2, SP110, JMJD1C, RPS24, PYGL, TTC14, TXNL4B, TMCO1, VCL, HK1, ITFG1, EPS15L1, PRKAR1A, ATP6V1G1, TLE5, PTPRC, SYNE2, RNF6, CD79A, GPX4, CAPN2, G6PD, BEX3, PEX3, LIMD2, GPSM3, GCN1, IFI27L2, TUBB, FMNL1, ASNS, RBM25, CETP, RPS4X, TOLLIP, H2BC4, ENO1, SYNGR2, EIF5, CNOT2, GRB14, CAMK4, ZRSR2, ZNF778, SRSF5, ESYT1, RHOA, CFL1, PHF3, ABCC4, LUC7L3, AGGF1, TSC22D3, RFC1, APP, RPL10, EIF1, TRANK1, MRPS5, ITGAL, CAPN11, IL32, RPL34, CCDC174, TSPAN9, PRAM1, TMC6, SIRT2, CRYL1, MTHFD2L, LAPTM4A, SLC50A1, LRP10, ARL15, USP3, SP140, EEF1D, MPIG6B, LAMTOR1, SCAPER, ANKRD26, GNAS, DDX56, TBPL1, FOS, PREX1, MSANTD3, VCAN, CYB5R3, SF3B2, POLR2E, TRMT112, DNTTIP2, FBXO7, RASA2, TMEM164, ESAM, ANKRD44, CTNNA1, IFNAR1, BCL2L1, FAM177A1, RESF1, SKAP1, NAPG, HSPE1, SNX3, DSTN, TLN1, BIN2, DAP, UXS1, RTN3, SRI, PEAR1, GPR137, SKAP2, SRSF11, EIF4G2, CD48, MMS19, SEC14L1, GZMA, SYNCRIP, RPL3, YTHDC1, KLRC1, PYGB, P2RX1, TRAPPC9, ARHGAP18, TRAF3IP3, RPS15, MAST4, KCTD20, ATP6V1F, RAB31, UBE2D3, PARVB, HYAL3, GP6, GSTM3, FCRL3, SDCBP, KLRD1, STX4, ARL2, EIF3E, NFE2, SORL1, EMG1, RASA3, RPS16, ATG16L2, TBCB, KIFAP3, DCXR, FHL2, ARPC2, VAMP7, OGT, NNT, GCC2, NOL8, EIF3A, CCR7, NUCLEOLIN, HNRNPA1, ACAP1, TMEM208, RPL23A, WIPF1, NOSIP, PIM2, ICAM3, AP2S1, SRSF7, CD59, ABLIM3, TCIRG1, CHD1L, VAPA, SLA2, PGGHG, ARAP2, RPL13, NRDC, RNPC3, LRPAP1, BBLN, PGK1, FHL1, HNRNPDL, HLA-E, GAPDH, SH3BGRL2, CASP8, PRPF39, ERAP2, DDX18, ATP2C1, TCF7, TDG, MSN, RSRP1, CCNG1, HSPD1, UGP2, CETN2, CLU, DERA, SRPRA, LTB, LGALS3BP, CALCOCO1, CD82, CYTH1, RPL11, RPL27A, TENT5C, CD74, ACOT7, RPL19, SH3GLB1, NDUFB2, MARCHF2, RPS11, ABTB1, TRAPPC1, FAXDC2, DDX46, NID1, LSM5, TMEM219, RPS7, TNS3, RHAG, RPL12, MPHOSPH10, PRMT2, ISCU, PTGS1, GPI, FTH1, NCKIPSD, LOXL3, COMT, LEF1, UBE2J1, SFPQ, ALG5, TMSB10, STARD3NL, H2AC6, SMCHD1, BDP1, NUP88, ITGB1, HSP90B1, LTN1, BST2, ACTB, PFN1, SIVA1, ATP6AP2, TSC22D1, HSD17B12, ZDHHC4, ITGA4, SKP1, GET3, ANKRD13D, SPG11, IL7R, VEPH1, HMGB1, LY6G6F, MEA1, MED23, CREBBP, BIN3, RPL24, CNTRL, MAD1L1, CYB5R1, ARB2A, SELP, RPS8, METTL17, ARF1, BCLAF1, TALDO1, PCTP, NPC2, RHOT2, EEF1A1, NIPBL, NDRG3, CCNL2, VDR, USP39, ZNF367, DDX17, SSR4, REXO2, CAPZA2, NKAP, N4BP2L2, APBB1IP, GRAP2, DAZAP2, TCTA, GFI1B, RABEP1, HNRNPD, SMAD2, GPATCH1, UBL4A, PABPC4, OXNAD1, TBCA, DYNC1H1, NELL2, RPLP1, IL18RAP, CYB5D2, RPL31, RPSA, MAPRE2, MYL6, CALM3, LANCL3, CST7, TPM3, PCF11, RPL27, PPFIA1, OSBP2, PGRMC1, RPL23, ANKRD36C, SLC38A1, DPP4, HIPK2, ARG2, BTAF1, YIF1B, RBL2, DDX1, NSMCE1, RPL10A, PPP1R18, MTIF2, SH2D2A, BSDC1, LGMN, PRUNE1, NDUFAB1, TRPV2, UQCRH, XPC, CDC40, NPTN, LY6E, EXOSC9, PPIB, RPS20, LCN2, AKAP13, BECN1, TMEM230, MAP4K1, TUBA4A, DNAJB6, MIA3, PPP4R3A, TOP2B, RPS12, ADIPOR1, OSTC, ALOX5AP, VNN1, ATR, STIM1, LUC7L, SLC4A1AP, RPL30, SEPTIN2, ACRBP, SERF2, PHKB, PCNP, SLC40A1, ATP2B1, RIGI, NASP, VPS26C, RAB5B, LUC7L2, PRKDC, KLF6, LSMEM1, CLK1, WAS, ANKRD36B, GSTM4, CRBN, NT5C3A, BRIX1, BRK1, NDUFA1, C12orf75, RBM19, R3HDM4, FABP4, LSM7, CPQ, TREML1, VPS13C, CD27, ATP6AP1, MEPCE, METTL22, HLA-DMB, AP1B1, MBNL1, COMMD6, CMPK1, BNIP3L, PFDN5, CCNL1, PARK7, MRPL20, VPS13B, MAP1A, SRGN, LGALSL, VPS8, DOCK8, RPL8, RPS2, CAPZB, ZRANB2, LEPROT, NSA2, PRPF3, GON4L, PRP4K, NPL, ACP1, RPS26, FKBP1A, FCGR2A, ZFAND6, IL27RA, PTPA, DNAJC19, DOK2, MAGED2, UBE2B, SSR2, MTOR, CHD1, YLPM1, WDR26, VIL1, SRRM1, AKIRIN2, SFSWAP, TOMM7, GDI1, NOC3L, RPL32, NDUFA5, ZDHHC6, SGMS1, TAGLN2, F2R, ID2, MS4A1, SIGIRR, CHMP6, CFP, EIF5B, INF2, DCUN1D1, PTP4A2, LRP12, SNRPA1, CDKL1, MYH9, UBE2L3, PRKACB, PKIG, TUFM, MPL, CAP1, MFSD1, PRTFDC1, ARPC5, HIGD1A, CHD8, TRAT1, EGF, SON, CCDC88A, CYBA, SMC5, RPS5, STOM, CTSA, RANBP2, ERGIC2, TEX9, RELCH, AKIP1, OST4, RPS9, AIG1, TUBB1, STON2, NLRP1, GNB5, TNRC6B, ABCC3, PYHIN1, PSTPIP1, TPM1, IL2RB, RBM28, ASAH1, MTMR2, GNLY, TSPAN2, SVIP, RTN2, DOCK10, RTF1, TUBA1B, L3MBTL1, ATM, TAGAP, RPLP0, ITK, CD63, SLC10A3, CHD6, PBXIP1, PFDN4, ADGRE5, FCMR, RPL5, AP2M1, YWHAE, PNN, RDH11, CD55, RPS6, EP300, ARHGEF1, IL10RA, MYL12B, CSDE1, ACIN1, RPS25, RPAIN, GIMAP7, CD2, SAMD3, MICAL1, ELOVL7, PHB2, GTF3C6, ANO2, PAIP2, ACTG1, PNISR, HPSE, SH2D1B, CD3E, USP16, PTPN2, SRP14, WDR1, SF3B1, SPARC, CELF1, INTS3, IL2RG, FMO5, SPX, TIA1, FECH, HIBCH, H3-3A, PROS1, FNBP1, ANK1, SLC35D2, SP100, RHOH, CCDC66, CEBPZ, FARS2, CGGBP1, DNAJB11, TMEM140, ARHGAP9, KMT2A, ARHGDIB, HLA-DRB1, ALDOA, RPL18A, ITGB2, CAPN1, TPP1, F13A1, PCNX1, SEC24B, DMAP1, EPRS1, MAN2A2, TMEM70, NOP58, RPL22, MRPL37, PTPN22, PHAX, CCDC186, RPL37, CDC5L, RPS14, HINT1, ANKZF1, PAXX, LAIR1, SNRNP200, RPL28, CRYM, PGD, MYO15B, AOAH, TMEM258, BAZ2A, ALG6, RPL37A, SPAG7, TUBB4B, UBB, PARP1, SP140L, ATP5MC2, GPR108, ILF3, HNRNPA3, DYNLT3, HSPB1, MICOS13, CYTIP, LYPLA1, BOD1L1, STAT3, AIMP1, CMC2, XK, FLII, SNRPF, HSP90AB1, COMMD7, BAZ2B, RNMT, STRAP, CFLAR, NKG7, AFAP1L2, ATOX1, RPS19, CUX1, RPL36, IFI16, IFITM2, IFITM3, NOP53, ABHD5, FSTL1, SELL, ANO6, COX7C, HLA-DMA, CD99, OAZ1, YWHAZ, CGRRF1, TPR, CALM2, WDR70, MDM4, NOP56, AP1G2, MLLT3, G3BP2, ZNF185, ISG20, ATP6V0A1, MYLK, C6orf62, CREG1, CDKN1A, LCK, RPS13, YWHAQ, NSUN2, SMS, ITGA2B, SPOCD1, IRF1, RPS3, RPS29, MGAT4A, MYL9, CD151, LEPROTL1, GPATCH11, U2SURP, TXK, SCP2, CDK5RAP3, RAB6B, FAH, RPS27A, PPIG, LGALS12, PDLIM5, RAB11A, CLIC3, MTRF1L, RPS3A, NUTF2, LILRB1, BIRC3, ANKRD36, RPL9, RPS15A, PARP8, CERS2, STAU2, TMEM167A, TIMP1, RPL14, ATP6V0E1, KDM5A, EIF3F, NBDY, RPL38, LSM1, TKFC, OSTF1, HLA-DRA, RAB8A, ITGB7, STX7, PRPF38B, XPNPEP1, FAM32A, MOB1A, SNX14, MTFR1L, ACER2, TMED4, ABHD4, SPDYC, FTL, H2BC11, ARPC1B, N4BP2L1, PLIN3, ARID4A, RPS27, RIOK3, MPHOSPH8, C12orf76, EIF4G3, HM13, NAP1L1, CD53, CFAP161, RPL35, FUNDC2, HSPA5, EIF3G, UBL5, PCYT1B, CLEC2D, ADGRG1, MORF4L1, TANGO2, RPL7A, DYNLL1, TTN, TPT1, BSG, RNF149, SPINT2, ARID4B, PLAAT4, SLC6A6, CEP20, ENTPD5, VDAC3, NAPA, ITSN2, CALM1, CD3G, GTF2A2, RPS21, RPL7, RPLP2, SLC44A2, RPL18, RNF24, PSTPIP2, RPL13A, ARF4, IFI27, TNFSF10, EIF3H, GNG2, CAV2, CDC42SE2, FCGR3A, PFKM, PLCB2, GLUL, FXYD5, NDUFS4, WBP2, RPA3, TPM4, PNKD, CD79B, BLOC1S6, CTTN, RNF213, LGALS8, SH3BGRL3, MINDY1, EIF3D, CORO1A, KCNMB1, TPI1, RPL6, CD36, GZMB, CCDC141, AP2B1, RIT1, PSAP, BEND2, EMC7, AAK1, TMBIM1, DNAJC10, C1orf198, SELENOT, BCAP31, SLC38A12, TXNL1, DBNL, PA2G4, RAB4A, SH3BGRL, EPC1, RPL29, BIRC6, SERINC3, RPL21, FAU, HVCN1, PHTF2, POLR2F, ATF4, TMBIM6, GTF2F1, CPED1, CEP44, STMP1, DHX30, RPS28, RABGAP1L, PPM1A, RNASET2, CD3D, SNRPD2, SHPRH, IDS, CDS2, SIAE, TPST2, MPP1, TNFSF13B, CLEC2B, RBM6, EXOSC10, APLP2, RAB37, MMD, TIAL1, RGS10, IK, GIMAP5, ADAM9, MAP3K1, UBE3B, PTTG1IP, PLEKHB2, KLHDC8B, TGFB1I1, EIF4G1, CCNDBP1, SIDT2, NPM1, GLIPR1, KLRF1, NADSYN1, RSL1D1, PDLIM1, TGOLN2, ETFA, ADA2, H2BC12, KLRB1, IPO11, STAB1, RPF1, SERPINB6, LY9, BBOF1, ATP11A, TTC3, FNBP4, RPS18, DNAJC13, PRPF40A, ARHGAP15, UBC, RBM5
Column: mmc5.xlsx-Table_S4-Unnamed_27
Caption: ANOVA testing for differences (as implemented in the R-package edgeR), yielding classifier-specific gene lists (**Table S4**)  Table S4. SVM Classifier-Specific Gene Lists, Related to Figure 1

Genes (1012): TEX9, KCNMB1, SYNGR2, GTF2F1, NCOA4, DYNLT3, YWHAE, METTL22, ILF3, LCN2, RPS27A, JMJD1C, NFE2, RPS24, MAP4K1, TSPAN2, FCMR, MLLT3, RPS15, MRPS21, ARL2, RPL27A, TUBB4B, ARF1, GIMAP5, TOLLIP, FRMD3, KDM5A, DDX17, CTSA, PNN, CWC25, SLC50A1, BAZ2A, ANKZF1, GON4L, CREG1, TMEM140, NQO2, HLA-DRA, TIAL1, MPHOSPH10, CLEC2D, XPC, FCRL3, ADAM9, PGK1, NGDN, TAGLN2, CFAP161, FMC1-LUC7L2, H2BC12, NKAP, HIBCH, CCNL2, ARHGAP9, ATR, SYNE1, CFL1, VAPA, MAN2A2, PLIN3, ANKRD36B, POLR2F, CD27, RPL29, EEF1A1, SRI, RPAIN, CAPN1, SRPRA, SPAG7, WAS, VNN1, RASA2, PSAP, PRMT2, MORF4L1, UBE2D3, IRF1, HSPE1, DNAJB6, TNRC6B, RPLP1, SIGIRR, UBB, PDCD11, RPL37, PHF3, CCDC141, CST7, ENO1, MAGED2, IK, KLF6, TMEM230, H2BC11, AKAP13, P2RX1, GNG2, RNF149, RNF24, DCP1A, CYTIP, EIF5B, CCR7, NOSIP, NAPA, PTPN22, HPS1, LGALS3BP, TTC3, DAP, TCIRG1, HIGD1A, SLC44A2, RPS14, IFI27L2, RPL13A, TSPAN9, ARPC5, PSTPIP2, PKIG, BIN2, TMCO1, EIF3D, WDR26, TKFC, LDLRAP1, ARPC2, CD79B, DERA, HVCN1, PAXX, STAU2, LEPROT, SLC40A1, FAXDC2, SH2D1B, CMC2, ATG16L2, AAK1, IL27RA, LRPAP1, RAB5B, EIF4G3, RPS19, RPL22, CFP, PRTFDC1, SELL, CUX1, PDLIM1, KLHDC8B, SF3B1, RFC1, NOP58, ATP5MC2, HK1, TMEM208, HLA-DMA, WDR1, TNFSF13B, FLII, CDKL1, TNS3, EXOSC9, TREML1, IFNAR1, RNF213, ITGB2, ABTB1, ANKRD26, RTN3, IL32, TAGAP, ACAP1, NDUFB2, CTSW, DAB2, NUCLEOLIN, RPL21, EIF4G1, UGP2, ARHGAP18, TGOLN2, FXYD5, VCAN, TRAF3IP3, RPL10, SMCHD1, EIF3H, RNF6, OSTF1, ARAP2, CENPC, ATP6V0A1, BBOF1, DCUN1D1, IL2RB, RPA3, GTF3C6, HNRNPD, EIF3E, SERPINB6, LGALS8, SIRT2, RPS25, CPNE5, HSP90B1, BAZ2B, STIM1, STOM, LSMEM1, FBXO7, PYGB, STON2, CLU, EPC1, H2AC6, GIMAP7, NSMCE1, MTIF2, NDUFS4, TPST2, ALOX5AP, EXOSC10, SP100, GZMB, NDUFA5, MTRF1L, PNKD, KCTD20, IKBKG, LANCL3, NAP1L1, ACER2, RPL30, HNRNPM, HSPD1, PARK7, NAPG, PRKDC, BIRC3, VIL1, CELF1, CD2, MPIG6B, ATP2B1, BNIP3L, ATP2C1, EEF1D, FUNDC2, TMED4, CD36, SKAP2, RPS26, ACIN1, KLRD1, NSUN2, ADIPOR1, RPS18, TMEM219, UXS1, TPT1, MYO15B, YWHAQ, RPL31, STAB1, MTFR1L, TUBA4A, UBE3B, OSBP2, HLA-DMB, HM13, RPS12, RPLP0, CDC5L, SH3BGRL3, ACP1, CYB5R3, RHOT2, STRAP, PCF11, ANTXR2, FCER1G, CNTRL, PTPRC, SPG11, SH3BGRL, C12orf76, PFN1, CALM2, LTN1, FCGR2A, POLR2E, RPL38, SPOCD1, METTL17, SIAE, HSP90AB1, HNRNPA1, AP2M1, TRMT112, CENATAC, AKIRIN2, NIPBL, DNAJC10, ARL15, HERPUD1, RPL23A, SRSF5, MTHFD2L, BOD1L1, MYL6, FAH, PARP8, ZDHHC6, PPP1R18, TDG, PPIG, CHD1, SRRM2, PROS1, RHAG, RPS5, GAPDH, SYNRG, MAST4, ARF4, EP300, CGRRF1, HYAL3, LTB, MKNK1, RPS16, EIF4G2, INF2, EEF1B2, CD99, GZMA, SP140, SF3B2, CRYM, UBL5, PSTPIP1, BCLAF1, N4BP2L2, HIPK2, FARS2, PRUNE1, PA2G4, SDCBP, PIM2, DNTTIP2, RPF1, PWP1, EPRS1, TTC14, RPS8, OGT, TAF1D, SRP14, MYLK, GPATCH1, ETFA, ITSN2, NUCB1, VPS8, RPL14, SRSF7, SNX3, CCDC174, CETP, STX7, ITGB1, LGALS12, MOB1A, RAB8A, TLN1, BDP1, ANK1, PRKAR1A, TBCA, PABPC4, TRANK1, RPS11, SMC5, PFKM, RPL18, TXK, PCYT1B, PPM1A, VPS13C, KLRB1, ARID4A, PLA2G12A, ARB2A, SH3GLB1, ACOT7, GPI, SPX, CORO1C, DNAJC19, RPS29, IL2RG, NOC3L, VDR, RPS9, IFI16, RPS21, LCK, BEST3, BIN3, RPL37A, TMEM258, CCNG1, TIMP1, LSM1, CCDC66, APRT, TBXAS1, MRPL20, NDUFAB1, ITK, CETN2, CAPZA2, IL18RAP, LILRB1, ISCU, RPL5, RIT1, ADGRG1, HTATIP2, U2SURP, EIF5, SCAPER, RBM5, PCNP, REXO2, UBC, CDS2, GPATCH11, TMEM167A, DOCK10, HNRNPA3, RTN2, SYNCRIP, PRAM1, ITFG1, SNRNP200, ENTPD5, ARHGAP15, USP3, TPM3, WIPF1, SVIP, TXNL1, CDK5RAP2, RPS20, PYGL, BCAP31, ACTB, CD53, CAPN11, H3-3A, NCKIPSD, SELP, CCNL1, TBPL1, OSTC, DNAJC13, RPL9, APP, RPL12, RPL7, CYB5R1, SRGN, HLA-DRB1, TMEM164, CDC40, RPL24, RASA3, RGS10, ACRBP, FHL1, CDC42SE2, LUC7L, PYHIN1, RPL19, CAP1, PLCB2, EIF1, RPLP2, RAB31, MRPL37, FNBP4, MICAL1, SCP2, TLE5, DOK2, F2R, AFAP1L2, ATP11A, ABCC3, CERS2, AOAH, AIG1, FAM177A1, SFPQ, LAPTM4A, RBM6, HSPA5, FNBP1, CD48, YTHDC1, ARPC1B, ZNF367, EMC7, LRP10, SPDYC, VEPH1, PPFIA1, PHTF2, COMT, CAV2, RPS28, TRAPPC9, PHB2, MICOS13, CYB5D2, CCDC12, EIF3K, TUBB, TUFM, SORL1, RABEP1, MAD1L1, NPL, BECN1, N4BP2L1, AP2B1, SPARC, TTC17, PTPN2, INTS3, CTNNA1, ATM, CCL4, BEX3, WBP2, R3HDM4, IL10RA, CD3G, FMO5, MRPS5, BTAF1, LAIR1, UQCRH, CLEC2B, RDH11, CDKN1A, SRSF2, RPL36, CYBA, HINT1, TSC22D3, FOS, SP140L, FHL2, GNLY, SLC10A3, TPM4, GPX4, RPL32, RABGAP1L, ALDOA, SIVA1, ITGA2B, LSM7, ATF4, DAZAP2, GNB5, TPI1, RPS4X, PHKB, TMEM70, ITGAL, BCL2L1, CREBBP, HPSE, ZNF778, TPM1, LYPLA1, GRAP2, RPS3A, RPL8, PRSS50, PCTP, EIF3F, COX7C, CD74, MAPRE2, ASAH1, PARP1, ANXA7, G3BP2, ECM1, GTF2A2, CAMK4, TFPI, PRPF38B, IFITM3, FKBP1A, EIF3G, RPL10A, CEP20, NDUFAF3, GRB14, ANO2, DYNC1H1, BRIX1, APLP2, LEPROTL1, XK, OST4, BRK1, CPQ, SIDT2, PRPF39, VAMP7, TOMM7, NASP, HNRNPDL, GSTM3, MSANTD3, BLOC1S6, RPS2, SH2D2A, ANKRD13D, TUBB1, KLRC1, TCTA, MYH9, DDX56, RESF1, CSDE1, SLC4A1AP, UBE2J1, SNRPD2, PRPF40A, ATP6AP1, UIMC1, YWHAZ, NOP53, MFSD1, MS4A1, CALM3, TXNIP, ICAM3, PRKACB, MTOR, SOAT1, CCDC186, ATP6AP2, HMGB1, ERGIC2, ELOVL7, LSM6, UBL4A, MINDY1, ARHGDIB, PEX3, NID1, CARD16, ABHD5, ARID4B, TBCB, GET3, PFDN5, CALCOCO1, NLRP1, LEF1, DYNLL1, SEC14L1, HLA-E, AIMP1, ARG2, BSDC1, SLA2, PHAX, RIGI, RSL1D1, LY9, ABLIM3, PLXDC2, PTTG1IP, NELL2, SERINC3, TXNL4B, PPP4R3A, CD79A, PGD, CMPK1, LOXL3, RAB37, GSTM4, ITGB7, NOL8, GCC2, SLC38A12, RPS6, RPL35A, GNAS, USP39, SSR4, RANBP2, CHD8, NPTN, TMC6, AP1B1, GPR137, CTTN, PKM, IL7R, PARVB, CD151, SPINT2, RPL18A, AP2S1, RAB4A, SP110, RPL3, MMS19, LRP12, BEND2, GLIPR1, XPNPEP1, ASNS, FTH1, PLEKHB2, RIOK3, TALDO1, BIN1, C6orf62, CD3E, ANO6, WDR70, YLPM1, NPM1, AKIP1, SSR2, CALM1, LGALSL, NDUFA1, PCNX1, ABHD4, RTF1, MED23, MPP1, PGRMC1, CD55, DDX46, FERMT3, WASF1, CD82, MIA3, RPL23, MTMR2, FTL, TCF7, SRSF11, BST2, G6PD, HSD17B12, ID2, STX4, ATP6V0E1, DPP4, RAB6B, ESAM, RPS7, UBAC2, PREX1, OXNAD1, ESYT1, RPL13, GLUL, DBNL, MBNL1, AP1G2, EGF, SHOC2, BIRC6, RBL2, NADSYN1, CGGBP1, SH3BGRL2, CYTH1, GPR108, LSM5, PDLIM5, LRP1, ARHGEF1, SNX14, CHMP6, TUBA1B, TMSB10, NSA2, MEA1, RBM25, SERF2, SGMS1, TANGO2, RHOH, SKAP1, VDAC3, DCXR, SMOX, TOP2B, RNMT, TIA1, GLA, KLRF1, ASB8, CASP8, EPS15L1, PTP4A2, MYL9, CD63, EMG1, ACTG1, TRAPPC1, LGMN, SMAD2, DMAP1, FCGR3A, PBXIP1, F13A1, ADA2, NKG7, RELCH, RPS13, SLC6A6, STMP1, UBE2L3, NOP56, MGAT4A, RPS27, APBB1IP, NPC2, BSG, DNAJB11, GCN1, STAT3, RNPC3, BBLN, GDI1, SMS, TPR, NUTF2, CD3D, CHD1L, TMBIM1, PPIB, PTPA, CAPZB, IFITM2, PCMT1, NOL12, PAIP2, RNASET2, RPL6, CEBPZ, CEP44, RACK1, NRDC, ALG5, SYNE2, LIMD2, SCN1B, OAZ1, SEC24B, RPL27, ATP6V1G1, IPO11, ZRANB2, SHPRH, FAM32A, CPED1, CRYL1, PLAAT4, STARD3NL, TMBIM6, GP6, ZDHHC4, CORO1A, RPS3, FABP4, MMD, NDRG3, TTN, NNT, FAU, NCOR2, DDX1, LY6G6F, HSPB1, RPSA, ISG20, RBM28, ICAM2, PRPF3, ATP6V1F, RAB11A, MPHOSPH8, SKP1, FSTL1, LY6E, C12orf75, DOCK8, RPL34, MSN, RPL28, CD59, USP16, PRP4K, DHX30, TSC22D1, TGFB1I1, RBM19, COMMD6, MPL, SRRM1, ZNF185, CCDC88A, SON, ANKRD44, VPS13B, HMOX2, YIF1B, CNOT2, GPSM3, PNISR, ACTN1, L3MBTL1, ANKRD36C, C1orf198, RPL11, DDX18, NUP88, RSRP1, MAP3K1, PEAR1, TENT5C, MEPCE, PTGS1, NT5C3A, CDK5RAP3, CFLAR, RPL35, IDS, CHD6, CCL5, ANKRD36, VCL, ITGA4, GFI1B, ATOX1, FMNL1, MDM4, TRAT1, ZRSR2, DSTN, MAP1A, PGGHG, UBE2B, TNFSF10, RHOA, VPS26C, SLC38A1, CRBN, SFSWAP, FECH, COMMD7, LAMTOR1, LUC7L3, NUP210, AGGF1, SNRPA1, ABCC4, IFI27, CAPN2, RPS15A, ERAP2, TPP1, SLC35D2, MARCHF2, SNRPF, MYL12B, RPL7A, CLIC3, ZFAND6, KMT2A, SAMD3, CLK1, KIFAP3, EIF3A, CCNDBP1, PFDN4, ALG6, TRPV2
Column: mmc5.xlsx-Table_S4-Unnamed_28
Caption: ANOVA testing for differences (as implemented in the R-package edgeR), yielding classifier-specific gene lists (**Table S4**)  Table S4. SVM Classifier-Specific Gene Lists, Related to Figure 1

Genes (56): SLC44A2, ITGB1, IFI27, SRPRA, MAPRE1, CUX1, TRAT1, UBASH3A, IPO11, GCNA, FKBP5, ABCC4, SIAE, UBE3B, MYH9, MBNL1, TPCN1, UBC, BBX, SERF2, MMRN1, TLN1, F13A1, G6PD, MFN2, MCEMP1, LCK, MPL, IL1R2, KANSL3, FSTL1, MAP2, ITGB7, PACSIN2, MAN2A2, SKAP1, FAH, EGF, PKHD1L1, ELOVL7, TCF7, TRABD2A, DEFA3, NDUFS5, EIF4G2, RNF11, CLIC4, ST6GAL1, ZNF185, TRAK2, TCEAL9, ABCC3, ABLIM3, MYL9, CHRNA2, VCL
Column: mmc5.xlsx-Table_S4-Unnamed_29; mmc5.xlsx-Table_S4-Unnamed_30
Caption: ANOVA testing for differences (as implemented in the R-package edgeR), yielding classifier-specific gene lists (**Table S4**)  Table S4. SVM Classifier-Specific Gene Lists, Related to Figure 1

Genes (52): CD8B, IL7R, ARHGDIB, SIRPG, TRIM13, FUNDC2, C12orf75, TXK, CPQ, PTPN4, CCDC141, S100A8, FCER1G, IFI27, ATP5MK, ATRX, HBE1, UBB, LGALS3BP, BIN1, RHOH, VPS13C, TIMP1, HBD, IFITM3, TUBGCP6, ATOX1, HSPH1, SERF2, TCEAL9, TRABD2A, TSHZ2, APBB1, ZAP70, ENTPD5, FCGR2A, H3-3A, USP36, AASDH, SKAP1, ARHGEF1, CARD16, HPSE, UBE2L3, RHOG, HSD17B3, LCK, BEX3, TMEM167A, FRMD3, ATP5MJ, ZNF101
Column: mmc5.xlsx-Table_S4-Unnamed_31
Caption: ANOVA testing for differences (as implemented in the R-package edgeR), yielding classifier-specific gene lists (**Table S4**)  Table S4. SVM Classifier-Specific Gene Lists, Related to Figure 1

Genes (53): FRMD3, FCGR2A, BEX3, HBD, SERF2, FUNDC2, AASDH, TSHZ2, IFITM3, FCER1G, TCEAL9, ATP5MJ, BIN1, TMEM167A, ZAP70, APBB1, UBE2L3, RHOH, CARD16, RHOG, NCOR2, ATOX1, CCDC141, IFI27, HSPH1, LCK, LGALS3BP, PTPN4, ZNF101, TRIM13, HBE1, ENTPD5, USP36, IL7R, TRABD2A, ATRX, ARHGEF1, ARHGDIB, HSD17B3, TIMP1, CPQ, SKAP1, S100A8, CD8B, VPS13C, C12orf75, SIRPG, UBB, H3-3A, TXK, HPSE, TUBGCP6, ATP5MK
Column: mmc5.xlsx-Table_S4-Unnamed_32
Caption: ANOVA testing for differences (as implemented in the R-package edgeR), yielding classifier-specific gene lists (**Table S4**)  Table S4. SVM Classifier-Specific Gene Lists, Related to Figure 1

Genes (556): LUC7L3, PNISR, DDX18, ARL1, SYNE1, RPL31, RPL9, PARVB, DERA, CYTIP, ATP6V0E1, FAXDC2, GNLY, SIRT2, GTF3C6, RPSA, NPL, UBE2L3, R3HCC1, ARB2A, PSAP, EIF2AK1, CTSW, NUP85, RPS3, INTS3, AIG1, PARVG, TCERG1, TADA3, ITFG1, LOXL3, CEBPZ, RPL38, EIF3K, LAMTOR1, RPS18, RAB8A, VAMP7, ARPC2, RPS23, S100A4, KCNMB1, EGFL7, RPL18, MPIG6B, TTC14, UBXN11, CPNE5, CETP, TBPL1, PRKCB, OTUD5, TREML1, CCDC146, RPL6, NARS1, ARF4, IFI27L2, CELF2, PYHIN1, HTATIP2, ABLIM3, RPL29, PGD, PLXDC2, CD63, TTN, GLOD4, MAPRE2, HSPB1, CRYM, RNPC3, MTRF1L, PTPRE, HLA-DRB1, CGRRF1, ANK1, AMFR, VPS8, SRGN, IL10RA, GPX4, RHOC, ENO1, TCEAL9, ABTB1, RAB37, HNRNPDL, GPATCH1, AIF1, LGALS12, ZRANB2, FHL1, RPL21, ZNF185, ASAH1, AGO2, PPA1, MAP4K2, MCTP1, TOMM7, RPLP0, REL, SSR2, TSPAN13, GSTM3, RTN3, RPS15, THBS1, WBP2, HMGN3, F13A1, TPM2, PTPRC, RPS27A, RPS5, CHD6, CALM1, EIF3G, MYO1F, MAP1A, P2RX1, MPHOSPH8, ISCU, ANXA11, VAPA, MITF, RPL8, RPL12, RPS13, RACK1, TTLL7, VIM, TMEM140, RPS28, PRKAR1B, HNRNPA1, ASH1L, NOB1, THADA, RUFY1, SPINT2, RDH11, BCAP31, EIF3L, TMBIM6, PFN1, FKBP8, PLIN3, FCER1G, WDR70, CENPT, RHOH, EEF1D, WIPI1, DHX36, PCMT1, HSP90AB1, NOC3L, RPLP1, RPL39, WDR1, ACTG1, ETFA, RPL14, UNC13D, NDUFS5, TAGAP, RPS15A, TMC6, RPS9, SNRPD2, SRSF11, SAAL1, IFITM3, DEFA3, RPS27, NLRP1, C1orf198, C12orf75, DDX21, NCKIPSD, ANKRD44, POP5, EIF1, GPX1, BDP1, TPST2, MAP3K1, BNIP3L, RPL10, HOMER2, H2BC11, SEPTIN6, CAPZA2, ACOT7, RPS4X, TGFB1I1, GNAS, NUP42, POLR2G, NCOR1, MDM4, OSBP2, CARD16, TXNL4B, RPL11, SSB, ARHGAP26, VEPH1, DBNL, NUCB1, SMOX, UQCRB, TRMT13, PRDX5, ATP5MC2, RPL35, GNB5, CFL1, PYGB, UBA7, NUDT21, CD36, STARD3NL, DPP4, TPP1, HBD, PFDN4, SELENOT, RPL27A, TMBIM1, MRPL37, ARF1, EIF3F, CLU, C1orf162, EFHD2, MORF4L1, TALDO1, JCHAIN, FCRL3, CEP290, SELP, FASTKD2, RNF213, RASA2, MAOB, TPM4, RTN2, GSTO1, BSDC1, TPM1, DGKD, CD82, MARCHF2, TMSB10, MCUB, MOB1A, PIBF1, NDUFAF3, COMMD6, FXYD5, RPL7A, MINDY1, RNF24, PFDN5, PKM, PDLIM5, STOM, EIF4G3, ESF1, TRAT1, MEA1, RPL22, RPL13, KHDRBS1, ANO2, PLCB2, RPS3A, EIF4G2, RAB32, PPP1R18, DMXL2, TBC1D20, NAP1L1, SPARC, ENO2, PREX1, LARS1, GSN, RNH1, DNAJC13, EGF, LMNA, PRPF38B, NRDC, HPSE, STRAP, HINT1, RPL27, MYL6, FLNA, RHOA, SLC50A1, CAPN1, NPEPPS, PDCD11, EIF1B, RPL30, FBXW5, FYB1, PSTPIP1, WAS, SPIDR, RPS2, SH3TC2, MICU1, GAPDH, CENPC, ARL2, ABCC3, RPL7, PLA2G12A, HLA-DRA, RPL5, C6orf62, ZYX, BEX3, SMAD2, EEF1A1, CEP44, NID1, ACTN1, PTP4A2, CAPN2, IFI16, PRPF3, FCGR2A, PRMT2, TIMP1, RPL13A, PDLIM7, SRRM1, PEAR1, CCNL1, CFP, FAU, ABHD4, PRKDC, LGALS3BP, PPIP5K2, TBCA, ESAM, FRMD3, SSR4, SNX3, GDI1, ARPC1B, NAPA, RPLP2, PGGHG, TNRC6B, CWF19L2, OAZ1, FERMT3, PYGL, DAB2, EFHC2, SLFN5, MCMBP, VPS26C, UGP2, LRP10, CDK5RAP2, PTPN12, RSRP1, C12orf76, DSTN, SLC44A2, RPS11, RPL32, RPL3, DDX55, TOMM20, QSOX1, CNOT1, ATF4, CLK1, EEA1, PIK3AP1, UQCRH, EXOC2, ATOX1, CD74, CSDE1, CLEC7A, TLN1, CHD1L, STON2, RPS6, CAP1, RANBP2, HBE1, MAGED2, CEP152, HLA-E, STX8, GIMAP7, BLOC1S6, FUNDC2, RORA, RPS20, UXS1, MICAL1, HK1, SVIP, GPR137, MPP1, CYB5R1, RPS14, SKAP2, ACTB, DOCK11, CORO1C, YWHAQ, CPQ, SIAE, QRSL1, RPS21, NACA, TSPAN2, ITGA2B, GPI, LXN, RPS8, TPR, YIF1B, BIN2, MFSD2B, ARHGAP18, CDKN1A, ALDOA, CCDC141, RPS12, AP2M1, TRPM7, BIN1, CALM3, TUBA1B, ARAP2, RPL36, TANGO2, CLEC2D, TUBB4B, LYZ, CHD8, CYB5R3, CD3E, MAN2A2, LGALSL, RPS25, ADAM9, ITGB1, ERMARD, DAP, FAH, SON, RPL37, PCSK6, LSP1, MDN1, GFM1, RPS29, GP6, RNMT, ATP6AP1, ARHGDIB, GLA, RPS7, CD151, LTBP1, MYH9, PCNP, IFI27, RPL18A, ZNF778, BCL2L1, SMARCAD1, TMEM219, MYL9, KLHDC8B, CEP85L, PKIG, RPL24, PTPRF, REV3L, MKNK1, MGAT4A, EPS15L1, UIMC1, CUL4A, TTC7B, RRAS, CMTM5, ANKRD36, APLP2, RPL28, CAPZB, CTSA, RPL23A, MYO1C, AKIRIN2, SPX, BSG, TRAPPC9, GSTM4, POLR2E, ACIN1, FCHSD2, BOD1L1, ARPC5, UNC45A, EIF3B, EHD3, INPP5D, RPL19, PTGS1, PNN, FLII, DOCK2, ATG16L2, RPL23, KLRF1, RPL37A, WDFY4, CUX1, ATP2C1, IL7R, GMPR, SMS, RPL34, RPS24, AAMP, PROS1, SERINC3, CCNG1, RIGI, RBPMS2, SH3BGRL3, ATM, RPS19, CRAT, DHCR7, RPS16
Column: mmc5.xlsx-Table_S4-Unnamed_33
Caption: ANOVA testing for differences (as implemented in the R-package edgeR), yielding classifier-specific gene lists (**Table S4**)  Table S4. SVM Classifier-Specific Gene Lists, Related to Figure 1

Genes (558): TANGO2, CTSW, MAP1A, ARB2A, OSBP2, PRKCB, MAOB, TNRC6B, DAP, TUBB4B, YWHAQ, TIMP1, CORO1C, MCMBP, SON, IL7R, BEX3, UQCRH, MITF, PLIN3, ATP6V0E1, TPM4, RIGI, YIF1B, NOC3L, LMNA, OTUD5, FBXW5, RANBP2, HPSE, RPS3, VAMP7, GPATCH1, TMEM140, JCHAIN, CFL1, NCKIPSD, RPS18, TPM2, ARL1, TADA3, SELP, SIRT2, CD36, POLR2G, RPS13, RPL11, C6orf62, NAP1L1, SH3BGRL3, PGGHG, EXOC2, ASAH1, TXNL4B, SAAL1, ACIN1, RPL13A, UGP2, EIF4G2, DNAJC13, FLNA, DAB2, PLCB2, CHD8, EEA1, GPX1, MAGED2, SNRPD2, DMXL2, STOM, TTC14, RRAS, DOCK11, PRPF3, WDR1, FAU, RPL35, UBE2L3, DHCR7, RPS24, RPL34, TMEM185A, FHL1, CEP85L, ATOX1, RPL32, RPLP0, ARPC2, RPS15, ANK1, RPS11, NPL, HNRNPA1, TTLL7, PDLIM5, EIF1, PTPRC, FCER1G, RNF213, CEP44, CELF2, ARPC1B, PGD, HSP90AB1, ARF4, TMBIM6, RPL38, CSDE1, RPL36, SERINC3, ARHGAP26, RPS19, LTBP1, RPL30, CCNG1, TRAPPC9, MAN2A2, EHD3, QRSL1, FXYD5, PNN, BOD1L1, TBC1D20, ACOT7, CTSA, CALM3, R3HCC1, TREML1, HLA-E, DGKD, ACTB, PFDN5, ZNF185, LOXL3, ABLIM3, CALM1, ITFG1, CLEC2D, HNRNPDL, FUNDC2, RPL10, ITGB1, ADAM9, GSTO1, C12orf75, TMSB10, RPL21, GAPDH, PEAR1, RPL12, MFSD2B, EEF1A1, RPS16, RPS28, ISCU, RPL5, PLA2G12A, RPSA, CD82, RNH1, VAPA, PIK3AP1, RUFY1, CAPZB, CWF19L2, PPIP5K2, ESF1, RPS23, TAGAP, PKIG, ENO2, IFI27, TGFB1I1, APLP2, SRSF11, RHOC, TBPL1, DPP4, VPS8, GP6, MPHOSPH8, SYNE1, RPL7A, TPR, VPS26C, GMPR, CD151, INTS3, RPS27, SPINT2, RPL6, KLHDC8B, RPL39, ZNF778, P2RX1, PSAP, S100A4, GSN, SRRM1, ZRANB2, ANKRD44, MCTP1, AIF1, ERMARD, PCSK6, NDUFAF3, RPL27, TXNIP, FCHSD2, AGO2, TOMM7, BDP1, MPP1, CD63, NARS1, SMAD2, CHD6, SVIP, ARF1, MAP3K1, NPEPPS, CCDC141, DEFA3, IFI16, ANKRD36, RPS7, CRAT, LAMTOR1, RPL37A, CETP, DERA, MINDY1, RPL18, MKNK1, ATM, OAZ1, CARD16, REL, ENO1, PPA1, RPL24, STRAP, CLK1, HBE1, PLXDC2, RPS3A, RDH11, QSOX1, GNAS, CPNE5, UIMC1, NRDC, BIN1, CCDC146, FCGR2A, PRKAR1B, LSP1, CNOT1, PCMT1, PYGB, DSTN, FYB1, CAPN1, AAMP, MORF4L1, VEPH1, NUP42, SIAE, MYL9, HSPB1, EPS15L1, CYB5R1, C12orf76, CUL4A, MDM4, CPQ, IFITM3, TPM1, BIN2, NLRP1, RPL14, RPL7, RPL22, MCUB, RPS9, VIM, ACTN1, NDUFS5, GLA, GPI, TPP1, MTRF1L, PRKDC, GNLY, ARHGAP18, AKIRIN2, HLA-DRA, EEF1D, TMBIM1, ARPC5, MYO1C, RPS27A, TCERG1, TTC7B, KCNMB1, EFHC2, EGF, MDN1, EIF3B, SOD2, PDCD11, RPS4X, SMARCAD1, FCRL3, LUC7L3, SNX3, POLR2E, CHD1L, PDLIM7, ATF4, MGAT4A, LGALSL, TPST2, TRAT1, ETFA, TLN1, AP2M1, RPL8, TUBA1B, CAP1, ABCC3, EIF1B, TTN, THADA, NUP85, IKBKG, ATP6AP1, PTPN12, FAXDC2, AIG1, INPP5D, TSPAN2, SRGN, WAS, EIF4G3, RTN2, KLRF1, TRPM7, PROS1, RSRP1, RPL18A, HK1, EIF3F, TMEM219, C1orf198, HMGN3, RASA2, WIPI1, DBNL, PYHIN1, RPL23, RAB37, COMMD6, ASH1L, CGRRF1, CYB5R3, RAB32, FRMD3, ITGA2B, PCNP, TSPAN13, FKBP8, CAPZA2, HLA-DRB1, PTP4A2, BCL2L1, MICAL1, ARAP2, RPL31, C1orf162, SKAP2, TRMT13, RPS2, KHDRBS1, ZYX, FAH, GFM1, RPL9, RPS29, PNISR, PFN1, HTATIP2, SLC50A1, RPLP2, RPL37, RPS8, BLOC1S6, ACTG1, TOMM20, MRPL37, BCAP31, BSG, FERMT3, GTF3C6, ATG16L2, DDX18, SMOX, SMS, MARCHF2, SLC44A2, PARVB, THBS1, GNB5, SSR4, RNPC3, RAB8A, EIF3K, BSDC1, RPL28, GLOD4, H2BC11, PFDN4, CYTIP, RNMT, ANO2, CEP152, SSR2, F13A1, DOCK2, GSTM4, FASTKD2, FLII, RPL23A, TALDO1, RPLP1, RPS14, CUX1, PREX1, RHOH, CD3E, RPL29, RBPMS2, LGALS12, POP5, EIF2AK1, CDKN1A, UBA7, MICU1, RPL27A, GDI1, RPS12, ESAM, TBCA, UQCRB, SH3TC2, MYO1F, MAP4K2, ANXA11, LYZ, ATP2C1, CDK5RAP2, CMTM5, NACA, DHX36, WBP2, NAPA, RTN3, UNC45A, CLU, CAPN2, PRDX5, BNIP3L, GPX4, CD74, RPL19, MOB1A, NUDT21, SPIDR, HINT1, PRPF38B, UXS1, MEA1, CEBPZ, UBXN11, WDFY4, GSTM3, ARHGDIB, CCNL1, CLEC7A, LARS1, HBD, RPS6, WDR70, IL10RA, HOMER2, NUCB1, CENPC, PTGS1, EIF3G, TCEAL9, RACK1, PPP1R18, NOB1, LGALS3BP, SSB, MYH9, LRP10, NCOR1, MYL6, ATP5MC2, MPIG6B, PKM, DDX21, PIBF1, GIMAP7, EFHD2, GPR137, REV3L, RPS20, PYGL, TMC6, AMFR, RPS25, ARL2, SLFN5, ABTB1, RPL3, ABHD4, STX8, PTPRF, RPS21, SPARC, RPS15A, PTPRE, MAPRE2, EIF3L, CRYM, SPX, RPS5, PARVG, STARD3NL, PRMT2, NID1, ALDOA, CEP290, RORA, CENPT, UNC13D, EGFL7, RNF24, STON2, RHOA, DDX55, PSTPIP1, IFI27L2, LXN, RPL13, CFP
Column: mmc5.xlsx-Table_S4-Unnamed_34
Caption: ANOVA testing for differences (as implemented in the R-package edgeR), yielding classifier-specific gene lists (**Table S4**)  Table S4. SVM Classifier-Specific Gene Lists, Related to Figure 1

Paper: PMC4644263 (part 10 of 12)
